Paper: PMC5239508
Gene lists read by software from the paper's tables and supplementary files (Rummagene). Names were converted to human gene symbols, whatever the organism studied; row order is not kept.

Column: oncotarget-07-51699-s007.xlsx-Table_S6-Unnamed_2
Caption: total of 142 genes were predicted as putative targets of HYD. As shown in **Supplementary Table S6**
Genes (138): ABAT, ACHE, ADA, ADCY1, ADORA3, ADRA1B, ADRA2A, ADRB1, ADRB2, AKR1B1, AKT1, ALB, ALDH5A1, AOX1, AR, ATP1A1, BAD, BAX, BCL2, CACNA1G, CACNA1I, CASP3, CASP9, CD163, CD40, CD80, CD86, CDK2, CDK4, CDKN1A, CHKB, CHRM1, CLCN2, CNR1, COG8, COL1A1, COMT, CPT1A, CPT1B, CREB1, CXCL8, CYP1A1, CYSLTR1, DGAT1, DHFR, DRD2, DUOX2, EIF4E, EIF4G1, EIF6, ELANE, EPHB2, ESR1, F10, FAAH, FASN, FCGR2A, FGF2, FGFR2, FLT3, FLT4, FNTA, GABRA1, HBA1, HBA2, HBB, HDAC1, HMGCR, HMOX1, HRH1, HSP90AA1, HSPA5, HTR1B, HTR1D, HTR2C, ICAM1, IDO1, IFNG, IL4, IL6, JUN, KDR, KIT, MAPK13, MAPK8, MGAM, MMP9, MPI, MPL, MTNR1A, MTOR, NOS2, NR1H4, NR3C1, NR3C2, OPRK1, OPRM1, PARP1, PDF, PGR, PLA2G1B, PLA2G4A, PPARG, PRKCA, PRKCB, PRKCQ, PROC, PTGER2, PTGIR, PTGS1, PTGS2, PYGM, RARA, RELA, SCN5A, SCNN1A, SERPINA6, SERPINC1, SIGMAR1, SLC12A1, SLC52A2, SPP1, STAT3, TIAM2, TIMP1, TLR7, TOP2A, TOP2B, TP53, TRPM8, TUBB, TYR, VCAM1, VDR, VEGFA, VEGFC, VKORC1, WEE1
